Paper: PMC10226428
Source: Rummagene, which extracts columns of genes from supplementary tables. Genes are given as human symbols even where the study used another organism, and not in the table's order.

Column: Data_Sheet_1.docx-0-Gene
Caption: using the double standard curve method. All primers used for RT-qPCR are presented in **Supplementary Table S1**  Click here for additional data file
Genes (18): CXCL10, CCL4, IL2, CCL2, CXCL8, CCL3, OAS2, IL10, IFITM1, IL5, IL4, MX1, CCL20, ISG20, CCL5, GAPDH, ISG15, IL6
